Paper: PMC4105970
Gene lists read by software from the paper's tables and supplementary files (Rummagene). Names were converted to human gene symbols, whatever the organism studied; row order is not kept.

Column: v1.xml-Table_1-KDAC
Genes (17): HDAC1, HDAC10, HDAC11, HDAC2, HDAC3, HDAC4, HDAC5, HDAC6, HDAC7, HDAC8, HDAC9, SIRT1, SIRT2, SIRT3, SIRT4, SIRT6, SIRT7
